Paper: PMC4181714
Source: Rummagene, which extracts columns of genes from supplementary tables. Genes are given as human symbols even where the study used another organism, and not in the table's order.

Column: 12885_2014_4877_MOESM1_ESM.xlsx-Foglio1-Supplementary_Table_1_List_of_all_single_nucleotide_variations_found_by_RNA_Sequencing_in_the_two_cases_of_KITWT_PDGFRAWT_SDHWT_RAS-PWT_GIST
Caption: for single nucleotide variant (SNV) and found no private or cryptic mutations. Moreover, no NF-**1**  Additional file 1: Table S1: NTRK2 protein overexpression in KIT WT/PDGFRA WT/SDH WT/RAS-P WT GIST. Western blot immunostaining of NTRK2 was perfomed on proteins extracted from two quadruple WT GIST and from eight PDGFRA or KIT or SDH mutated GIST. HL-60 cell line protein extract was used as positive control. (XLSX 18 KB)
Genes (38): ALDH8A1, ABCA2, SLC26A11, ERMP1, LZTS1, INSR, NRIP1, CLN3, DDT, SQSTM1, FTCD, GNPAT, PGAM4, S1PR3, CAPN15, CASP9, NUCB2, NCK1, ZNF470, VWF, SLC2A6, PFKL, ATP9A, SGSH, PGAM1, HMOX1, MOCS2, ABCC5, DAPK3, DLL1, KIAA0586, BCAR1, TIMELESS, SH3TC1, MAP4K2, NEK11, ACSM3, EIF6
